Source: Rummagene, which extracts columns of genes from supplementary tables. Genes are given as human symbols even where the study used another organism, and not in the table's order.

Genes (8): FAU, RPS16, RPS17, RPS18, RPS19, RPS23, RPS24, RPS27
Column: am4c15918_si_001.pdf-0-S2

Paper: PMC11881045
